Gene lists read by software from the paper's tables and supplementary files (Rummagene). Names were converted to human gene symbols, whatever the organism studied; row order is not kept.

Genes (7): BAX, ATF4, DDIT3, TP53, DAPK1, MAP1LC3A, GPR78
Column: animals-10-02079.nxml--Name
Caption: min. The PVDF membranes were incubated overnight in a solution containing primary antibodies (see **Table 2**)  Details of the primary antibodiesCaspase-3BCL-2BAXP53BCL-XLLC3Beclin1p62DAPK1GPR78ATF4CHOPβ-actin

Paper: PMC7696569
